Paper: PMC11765421
Gene lists read by software from the paper's tables and supplementary files (Rummagene). Names were converted to human gene symbols, whatever the organism studied; row order is not kept.

Column: gels-11-00001.nxml-Table_4-Number_of_Cycles
Genes (8): C12orf57, C9, C6, C5, C2, C3, C4A, C7
